Source: Rummagene, which extracts columns of genes from supplementary tables. Genes are given as human symbols even where the study used another organism, and not in the table's order.

Genes (10): ACTB, IGF2, CTNNB1, PPP1R9B, MAPK4, CD44, PTEN, BTRC, MYC, GLI1
Column: 18_2012_Article_1186.nxml--Target
Caption: of IGF2BPs in controlling the localization, translation or turnover of specific mRNA targets (Table **1**)  Target mRNAs of IGF2BPsACTBBTRCCD44CTNNB1GLI1GurkenIGF2MAPK4MDR1MYCOskarPPP1R9BPTENVg1HCV

Paper: PMC3708292
